Source: Rummagene, which extracts columns of genes from supplementary tables. Genes are given as human symbols even where the study used another organism, and not in the table's order.

Genes (604): A1BG A2M ABCG2 ABRACL ACACB ACAT2 ACE ACLY ACO1 ACOT2 ACSL1 ACSL3 ACSL4 ACTG1 ACTN1 ACTN4 ADAM10 ADAM9 ADAMTS1 ADCY3 ADGRG1 ADGRG6 AFM AGA AGRN AGT AHCY AHSG AIFM1 AKR1A1 AKR1C3 AKR7A2 ALB ALDH1L1 ALDOA ALG9 AMBP AMY1A ANG ANGPTL4 ANPEP APOA1 APOA2 APOA4 APOB APOD APOE APP APRT ARF1 ARF4 ARHGDIB ARID1B ARPC1B ARPC2 ARRB1 ARSA ATP13A4 ATP2B2 ATP6AP1 B2M B3GNT7 B4GALT1 BKGD BLVRB BMP1 BPNT2 BRPF1 BSG BST2 BTD BTN1A1 C16orf89 C1QTNF5 C1RL C3 C4B C4BPB C5 C6 C7 C8A C8B C9 CA2 CA6 CAB39 CACNA2D1 CALM1 CALML5 CALU CANT1 CAPN1 CAPZA1 CAPZA2 CARM1 CBR1 CCDC88A CCL28 CCT2 CCT3 CCT7 CCT8 CD14 CD36 CD44 CD74 CD81 CD99L2 CDC42 CEACAM1 CELSR2 CEP112 CES3 CFD CFH CFHR1 CFI CFL1 CHI3L1 CHMP4B CHRDL2 CIDEA CLEC3B CLU CMPK1 CMYA5 CNP CNPY2 COL1A1 COL5A2 CP CPB2 CPQ CPVL CPZ CRABP1 CRABP2 CREG1 CRIM1 CRKL CRYZ CSF1 CSF2RA CSN1S1 CSN2 CSN3 CSNK1A1 CST3 CSTB CTSB CTSD CTSS CXCL2 CYBRD1 DAG1 DBI DCXR DDAH1 DDAH2 DDR1 DEFA3 DPM3 DPP7 DPYSL2 DPYSL3 DSC2 DSCAML1 DSG3 DYNC1H1 DYNLL1 EEF1D EEF1G EFEMP2 EFHD1 EGF EHD4 EIF3D EIF3J EIF5A ENO1 ENTPD3 EPHA7 EPRS1 EPS8L2 ERAP1 ERP29 EZR F12 F2 F8 FABP3 FABP5 FAM20C FAM3B FAM3C FASN FAT2 FBP1 FCGBP FDPS FGA FKBP4 FLNB FSTL1 FTH1 FUCA2 FUT6 GALE GALK1 GALNT2 GANAB GAPDH GBE1 GC GDI1 GDI2 GFPT1 GGH GGT6 GLB1L GLIPR2 GLOD4 GLRX GLUL GM2A GMDS GMPPA GNAS GNB1 GNB2 GNB4 GNG12 GNG5 GNPTG GOLM1 GPI GPT GPX3 GPX4 GREM2 GUCY1A1 H1-8 H2AJ H2BC12 H4C11 HAPLN3 HBA2 HBB HDLBP HEBP1 HEBP2 HERC1 HEXB HLA-A HLA-DPA1 HLA-DRA HLA-DRB1 HLA-DRB3 HLA-DRB5 HP HPX HRG HRNR HSP90AA1 HSP90B1 HSPA4 HSPA5 HSPA8 HSPB1 IDH1 IGFALS IGFBP2 IGFBP3 IGL IL19 IL6ST IQGAP1 IRAG2 ISLR ITIH2 JCHAIN KARS1 KIF21B KLK6 KLK8 KMT2D KRT1 KRT10 KRT2 KRT7 KRT9 LALBA LAMB1 LAMB2 LAP3 LASP1 LCN2 LCP1 LDHB LGALS3BP LIPG LPO LRG1 LRRC26 LSR LY6D LY96 LYN LYPLA1 LYZ MACF1 MAN1A1 MAN2A1 MANBA MARCKS MARCKSL1 MATN2 MATN3 MDH1 MFGE8 MIF MKI67 MOXD1 MPZL1 MRC1 MSN MTAP MTHFD1 MUC1 MUC20 MUC4 MUC5B MYH11 MYH9 MYL6 MYO1C MYOF NACA NAGK NAMPT NANS NAP1L4 NAPA NAXE NBL1 NCR3LG1 NDRG2 NEU1 NHERF1 NIBAN2 NME1 NME1-NME2 NME3 NOMO3 NPC2 NPNT NRP1 NUCB2 OLA1 OLAH OLFM4 ORM1 ORM2 OS9 OSMR OSTF1 OXSR1 P4HB PA2G4 PABPC1 PACSIN3 PADI2 PAFAH1B1 PAFAH1B3 PAG1 PAICS PAM PARK7 PCSK6 PDCD5 PDCD6IP PDIA4 PDIA6 PDXK PEBP1 PFKM PFN1 PGAM1 PGK1 PGLS PGLYRP2 PGM1 PIGR PIP PKM PLA2G3 PLEKHO2 PLG PLIN2 PLIN3 PLTP PNP PON1 POSTN PPIB PPP2R1A PRCP PRDX2 PRDX4 PRDX5 PRDX6 PRKCSH PROM2 PRPS2 PRSS8 PSAP PSCA PSMA6 PSMB1 PSMB2 PSMB3 PSMB8 PSMD1 PSMD4 PTGES3 PTGFRN PTHLH PTMA PTPRF PURA QPCT QSOX1 RAB10 RAB11A RAB18 RAB1A RAB1B RAB2A RAB35 RAB5A RAB5B RAB5C RAB6A RAB7A RAB8A RAC1 RAD23B RAG1 RALB RAP1B RBP1 RBP4 RDX RHOA RNASE4 RNASET2 RNH1 RNPEP RPL10A RPL12 RPL13 RPL17 RPL19 RPL21 RPL23A RPL27 RPL28 RPL30 RPL4 RPL5 RPL7 RPL8 RPLP0 RPLP2 RPS10-NUDT3 RPS12 RPS13 RPS15A RPS16 RPS17 RPS20 RPS29 RPS3A RPS4X RPS5 RPS6 RPS8 RPSA RRBP1 RTN4 S100A1 S100A11 S100A13 S100A16 S100A7 S100B SAA1 SAA4 SACK1F SAR1B SCARB1 SCFD1 SCPEP1 SDC2 SDC4 SDCBP SDF4 SELENBP1 SELENOF SELENOM SELENOV SEMA3G SEMA4B SERPINA1 SERPINA3 SERPINA7 SERPINF2 SERPING1 SERPINI1 SFN SHBG SIAE SIL1 SIMC1 SLC38A10 SLC44A2 SLC6A14 SMPDL3A SNAP23 SOD1 SOSTDC1 SPARCL1 SPATS2L SPINT1 SPP1 ST6GAL1 STAT3 STC1 STIP1 STX3 STXBP1 STXBP2 SULF2 SUMF2 SYCP2 TARS1 TBC1D5 TC2N TCN1 TCP1 TGFBR3 THBS1 TIMP1 TIMP4 TKT TLR2 TMEM132A TMSB10 TMSB4X TNC TNFRSF11B TNFSF10 TNFSF13 TNRC6B TOMM22 TPI1 TPM1 TRPC5 TSC22D2 TSN TSPAN6 TSPAN9 TTN TTR TWF1 TWF2 UBA1 UBA5 UBE2L3 UBE2N UFM1 UGP2 VAT1 VCP VTA1 VTN VWA1 WARS1 WDR1 WDR81 WFDC2 XDH XYLT1 YARS1 YBX1 YWHAB YWHAE YWHAQ YWHAZ ZG16B ZGRF1 ZNF500 ZNF568
Column: mmc1.xlsx-CHP-Gene_Name

Genes (835): A1BG ABCA9 ABCB11 ABCG2 ACO1 ACSL1 ACSS2 ACTB ACTBL2 ACTC1 ACTG1 ACTN1 ACTN4 ACVR1B ADAM10 ADAM9 ADAMDEC1 ADAMTS1 ADGRG6 ADGRV1 ADIPOQ ADPGK AEBP1 AFM AGR2 AGRN AGT AHCY AHCYL1 AHNAK AHSG AK2 AKAP13 AKAP3 AKR1A1 ALB ALDH1A1 ALDH3B2 ALDH7A1 ALDOA ALK ALMS1 AMBP ANGPTL4 ANP32A ANXA1 ANXA2 APC APLP2 APOA1 APOA2 APOA4 APOB APOC3 APOE APOH APP ARF1 ARHGAP39 ARHGAP42 ARHGDIA ARHGDIB ARHGEF28 ARID1A ARSB ARSG ART3 ASAH1 ASIP ASRGL1 ATP1A3 ATP5F1B ATP5MK ATP6AP1 ATP6AP2 ATRN AZGP1 AZU1 B4GALT1 BASP1 BCL2L15 BCL9 BEST3 BGN BLVRA BLVRB BNC2 BPI BPIFA2 BPIFB1 BPNT2 BRPF3 BTD BTN1A1 C1GALT1C1 C1QB C1QC C1R C1RL C1S C2 C3 C4BPA C5 C6 C7 C8A C8B C9 CA2 CAB39 CACHD1 CACNB1 CADM1 CALD1 CALR CALU CANT1 CANX CAP1 CAPG CAPRIN2 CAPZA1 CBFA2T2 CBY2 CCAR2 CCDC166 CCDC38 CCL28 CCN1 CCN2 CCSER1 CCT2 CCT3 CD109 CD14 CD151 CD320 CD36 CD44 CD55 CD59 CD63 CD74 CD81 CD86 CD9 CD99L2 CDH1 CDH22 CFB CFD CFH CFI CFL1 CFP CGN CGREF1 CHD1 CHD8 CHI3L1 CHIA CHID1 CHMP4B CHMP6 CHUK CIB1 CIDEA CLEC3B CLIC4 CLINT1 CLN5 CLSTN1 CMPK1 CMTM6 CNDP2 CNPY3 CNTFR CNTN1 COBLL1 COL11A2 COL14A1 COL1A1 COL4A1 COL4A2 COX16 CP CPB2 CPN2 CPQ CREB3L1 CREG1 CRIM1 CRISPLD2 CRP CSN1S1 CSN2 CSN3 CST3 CST6 CTSA CTSB CTSC CTSD CTSV CTSZ CTTNBP2NL CUTA CXCL17 CXCL5 DAG1 DBI DCHS1 DDR1 DDX1 DHRS1 DKK3 DKKL1 DMBX1 DMRTA1 DNAAF11 DNAH10 DNAH14 DNAH5 DNAJB11 DNAJB9 DNAJC3 DNASE1L1 DNASE2 DOCK5 DPP3 DPP4 DPP7 DPYSL3 DSC2 DYNC1H1 ECM1 EEF1A1 EEF2 EFCAB14 EFEMP1 EFHD2 EFNA1 EFNB1 EGFR EIF2S1 EIF3J EIF5A ELANE ENG ENO1 ENTPD6 EP400 EPCAM EPHA7 EPHB3 ERAP1 ERAP2 ERCC6L2 ERLEC1 ERO1A ERP29 ERP44 ESM1 EXOSC2 EXT2 EZR F12 F13B F2 F9 FABP3 FAM114A1 FAM20A FAM20C FAM234A FAM234B FAM3C FAT2 FBLN1 FBP2 FBXW7 FCGBP FETUB FGA FGB FGFBP1 FGG FH FHAD1 FILIP1 FKBP2 FKBP4 FLNA FLNB FN1 FOCAD FOLR1 FOLR3 FREM2 FSHR FSTL1 FUCA1 FXYD6 G6PD GAA GALM GALNT1 GALNT10 GALNT3 GANAB GASK1A GC GDI1 GDI2 GFRA2 GFUS GGH GGT1 GGT6 GIPC2 GLA GLB1 GLG1 GLTP GLUL GM2A GMDS GMPR2 GNB1 GNB2 GNG12 GNPTG GNS GOLM1 GOT1 GPD1L GPI GPLD1 GPRC5B GPRIN1 GPX3 GRN GSN GSTP1 GTPBP1 H1-4 H2AZ2 H2BC15 H3C12 H6PD HABP2 HARS1 HBA1 HEBP1 HEXA HGFAC HHIPL2 HNRNPA2B1 HPRT1 HPX HRG HSD17B10 HSDL2 HSP90AA1 HSP90AB1 HSP90B1 HSPA13 HSPA4 HSPA5 HSPG2 HYOU1 ICAM3 IDH1 IDS IFI30 IGF1 IGF2R IGFALS IGFBP1 IGFBP2 IGFBP3 IGFBP5 IGFBP6 IGFBP7 IGSF8 IL18BP IL1RN IMPA1 IQGAP1 ITFG1 ITIH1 ITIH2 ITIH3 ITIH4 ITM2C JAM3 JCHAIN JMJD8 KCNH6 KIFBP KLK6 KNG1 KRT1 KRT10 KRT14 KRT17 KRT19 KRT3 KRT5 KRT7 KRT71 KRT8 LALBA LAMA3 LAMA4 LAMB1 LAMC1 LAP3 LBP LCAT LCN2 LCP1 LCT LDHB LDLR LGALS3 LGALS3BP LGALS7 LGMN LIMD1 LIPG LIPI LIPM LMAN1 LMAN2 LMNA LNPEP LPL LPO LRG1 LRP2 LRPAP1 LSP1 LTA4H LTBP1 LUM LYPD3 LYPD6B LZTS2 MACROH2A1 MAFA MAN1A1 MAN2A1 MAN2B1 MANBA MANSC1 MAP3K5 MAP4K1 MAPK8IP1 MARCKS MARCKSL1 MARS1 MASP1 MASP2 MCFD2 MDGA2 MDH1 MDH2 MELTF METRNL MFAP4 MGAM MIA3 MIEN1 MIF MINPP1 MLEC MOCS3 MPO MPP4 MSN MSTN MUC1 MUC15 MUC20 MXRA5 MYCN MYDGF MYH14 MYH7B MYH9 MYL6B MYO10 NAA15 NACA NAGA NAXE NCAPD2 NEB NECTIN2 NES NFATC4 NHERF1 NHLRC3 NISCH NME1 NME2 NPC2 NPDC1 NRP1 NSDHL NT5E NUCB1 NUCB2 NWD2 OGFOD3 OLFML3 OLR1 OS9 OTUD7B OXR1 P4HB PABPC1 PAEP PARK7 PARP10 PATJ PCDHGA6 PCDHGC4 PCMT1 PCOLCE PDCD6IP PDE12 PDE4DIP PDE9A PDGFC PDIA4 PDIA6 PDXK PEBP1 PFKL PFN1 PGAM1 PGD PGK1 PGLYRP1 PGLYRP2 PGM1 PGM2 PIGR PIP5K1B PITPNA PLA2G4A PLBD2 PLD3 PLG PLIN2 PLIN3 PLOD1 PLOD2 PLOD3 PLTP PLXNB1 PNPLA8 POFUT4 PON1 PPA1 PPIA PPIB PPM1B PPP1R3A PPT1 PPT2 PRADC1 PRCP PRDX1 PRDX2 PRDX4 PRDX6 PRKCSH PRKDC PRL PRLR PRNP PROC PROM2 PRSS22 PRSS23 PRSS8 PRTN3 PSAP PSAT1 PSMA1 PSMA2 PSMA3 PSMA4 PSMA5 PSMA6 PSMA7 PSMB1 PSMB4 PSMB5 PSMD2 PSME1 PSME2 PTGR1 PTHLH PTPN13 PTPRD PTRH2 PTX3 PYCARD PYGL QSOX1 QSOX2 RAB10 RAB11B RAB18 RAB1B RAB21 RAB2A RAB5B RAB7A RAC1 RACK1 RALB RAP1B RARRES1 RARS1 RASGRF1 RASSF7 RBP1 RECQL5 RELT RFWD3 RHOA RHOG RIDA RIF1 RNASE1 RNASE4 RNASET2 RNF213 RNH1 RPIA RPL10A RPL12 RPL26 RPL30 RPL32 RPL4 RPL6 RPL8 RPLP0 RPLP2 RPN1 RPS12 RPS18 RPS21 RRBP1 RTN4 S100A11 S100A12 S100A8 S100A9 SAFB SAR1A SARS1 SBNO2 SBSN SDC2 SDCBP SDF4 SDS SELENBP1 SELENOF SELENOM SELENOP SEMA3C SEMA7A SERINC5 SERPINA1 SERPINA5 SERPINA7 SERPINB1 SERPINC1 SERPIND1 SERPINF1 SERPINF2 SERPING1 SFN SFTPD SH3BGRL3 SH3PXD2A SHANK1 SHBG SIAE SIL1 SLC16A1 SLC1A1 SLC28A3 SLC34A2 SLC38A10 SLC3A2 SLC6A14 SMPD1 SMPDL3A SND1 SOD1 SOD3 SORT1 SPAG1 SPEN SPINK9 SPINT1 SPP1 SPPL2A SPTA1 SPTBN4 SRGAP1 SRM SRRD ST13 ST14 ST6GAL1 ST6GALNAC2 ST8SIA1 STARD10 STC1 STOM STXBP2 SULF2 SUN1 SYNCRIP SYTL2 TAF6L TAGLN2 TAOK2 TAP1 TARBP1 TCF7 TCN1 TCN2 TF TFF2 TFF3 TGFB2 TGFBI TGFBR3 THBS1 THBS4 TIMP1 TIMP2 TINAGL1 TKT TLL1 TLR2 TMBIM1 TMC5 TMEM263 TMEM59 TMT1A TNFRSF21 TNFRSF6B TOMM22 TOR1A TOR1AIP2 TOR4A TPD52 TPD52L1 TPI1 TPM4 TRAPPC10 TRMT1 TSPAN1 TSPAN6 TSPAN9 TSTD1 TTC39B TTLL5 TTR TUBA1B TWSG1 TXN TXNDC12 TXNDC5 UAP1 UBA1 UBA5 UBA52 UBE2O UBE2V1 UBQLN1 UCHL3 UFM1 UGGT1 UGP2 ULK4 UMPS UNC13B UNC13D UNC5D USP40 UXS1 VAT1 VCL VCP VIM VNN1 VNN2 VPS28 VPS35 VPS4B VSTM4 VWA1 WARS1 WDR62 WFDC2 WRN XRN1 YARS1 YBX1 YKT6 YWHAB YWHAE YWHAQ YWHAZ YY1AP1 ZBTB17 ZGPAT ZMYM2 ZNF518A ZNF546 ZNFX1
Column: mmc1.xlsx-LCG_NBY_SNG_TGB-Gene_Name

Genes (505): A1BG A2M ABCG2 ABHD14B ABO ACO1 ACSS2 ACTA1 ACTB ACTG1 ACTN1 ACTN4 ADAM10 ADAM9 ADGRF5 ADGRG6 AFM AGA AGR2 AGRN AGT AHNAK AHNAK2 AHSG AK2 AKAP13 ALB ALDOA ALDOC ALPL AMBP ANGPTL4 APLP2 APOA1 APOA2 APOA4 APOB APOC3 APOE APOH APP ARF4 ARHGDIA ATP5F1A ATP6AP1 ATP6AP2 AZGP1 B2M B4GALT1 BCL2L15 BGN BPNT2 BTD BTN1A1 C1GALT1C1 C1R C2 C3 C4A C4BPA C5 C6 C7 C8A C8B C8G C9 CA2 CALM2 CALR CALU CAP1 CAPZB CCAR2 CCN2 CD109 CD14 CD320 CD36 CD44 CD46 CD59 CD5L CD63 CD81 CELF2 CEP85L CFAP57 CFB CFD CFH CFI CFL1 CHI3L1 CHIA CHMP6 CHP1 CHRDL2 CLEC3B CLINT1 CLU CMPK1 CNDP2 CNNM3 CNTFR COBLL1 COL2A1 COL5A1 COPA CP CPB2 CPD CPQ CREB3L1 CREG1 CRISP3 CRTAC1 CRYZ CSN1S1 CSN2 CSN3 CST3 CST6 CSTB CTNNA1 CTSA CTSB CTSD CTSS CTSV CTSZ CUTA CXCL3 DAG1 DCBLD2 DDR1 DNAH3 DNAJC3 DNMT1 DPP7 DPYSL3 ECHDC1 ECM1 EDF1 EEF1A1 EEF1B2 EEF1G EFEMP1 EFNA1 EGFR EIF4B ENO1 ENPP2 ENPP3 ENSA EPCAM EPHA7 EPHB3 ERLEC1 ERP44 EWSR1 EZR F11R F2 F9 FABP3 FAM114A1 FAM20A FAM20C FAM3C FASN FCGBP FDPS FETUB FGA FGB FGG FH FKBP1A FLNB FOLR1 FSIP2 FST FSTL1 FURIN FXYD6 GAA GALM GANAB GAPDH GBA1 GC GCNT2 GDI1 GDI2 GFRA2 GGT1 GIPC2 GLIPR2 GLOD4 GLRX GNPDA1 GNPTG GNS GOLM1 GP2 GPI GPRC5B GRIK3 GRN GSN GSTM2 H1-2 H2AC20 H2BC3 HBB HEBP1 HECW2 HHIPL2 HMGB1 HNRNPA2B1 HNRNPK HPRT1 HPX HRG HSP90AA1 HSP90AB1 HSP90B1 HSPA13 HSPA1A HSPA5 HSPA8 HSPE1 HTRA1 HYOU1 ICAM3 IDH1 IDI1 IFI30 IGF2 IGF2R IGFBP3 IGFBP4 IGFBP7 IGSF5 IL6ST IQGAP1 IRGQ ITFG1 ITIH1 ITIH2 ITIH4 ITM2B JCHAIN JMJD8 KIAA1671 KNG1 KRT1 KRT10 KRT14 KRT19 KRT5 KRT6B KRT7 KRT8 KTN1 LALBA LAMA4 LAMB1 LAMC1 LAP3 LASP1 LCN2 LDHB LGALS3 LGALS3BP LGMN LMAN1 LMNA LMNB1 LMNB2 LPL LPO LRG1 LRP2 LTA4H LTF LUM LY96 LYPD3 LYPD5 MACF1 MACROH2A1 MAN2A1 MAN2A2 MAN2B1 MARCKS MARCKSL1 MASP1 MASP2 MATN2 MBL2 MCFD2 MDH1 MDN1 MELTF MIA3 MINPP1 MKI67 MROH1 MSN MSRA MSTN MUC15 MUC20 MYDGF NACA NAGA NAGLU NECTIN2 NELL2 NHERF1 NME2 NOL8 NPC2 NPEPPS NT5E NTRK1 NUCB1 NUCB2 NUMA1 OGFOD3 OS9 P4HB PABPC1 PAEP PARK7 PARP10 PCBD1 PCOLCE PCSK6 PDIA3 PDIA4 PDIA6 PEBP1 PEBP4 PGAM1 PGD PGK1 PGLYRP2 PGM1 PGM2 PIGR PITPNA PLBD2 PLG PLIN2 PLIN3 PLOD1 PNPO POFUT4 PPA1 PPIB PPT1 PRDX1 PRDX2 PRDX4 PRKCSH PRNP PROC PROS1 PRSS23 PRSS8 PSAP PSME1 PSME2 PTMA PTPRD PTPRG PYGL PYM1 QSOX1 RAB11B RAB18 RAB2A RAB5A RAD54L RANBP2 RAP1B RBM12B RBP4 RCN1 RDX RFWD3 RHOA RIDA RLF RNASE4 RNASET2 ROCK1 RPL13A RPL18 RPL6 RPLP0 RPLP2 RPS21 RPS28 RPS3A RPS7 RRBP1 RTN4 S100B SCGB2A2 SDC2 SDC4 SDF4 SEC61B SELENBP1 SELENOF SELENOM SEMA7A SERBP1 SERPINA1 SERPINA10 SERPINA5 SERPINA7 SERPINB1 SERPINC1 SERPIND1 SERPINF1 SERPINF2 SERPING1 SFN SFPQ SHISA5 SIAE SIL1 SIRPA SLC38A10 SLC3A2 SLC4A1 SNAP23 SOD1 SORT1 SPINT1 SPP1 SPTAN1 SPTBN1 SRP72 SRPRA ST13 ST14 STRBP STX3 SULF2 SYNCRIP TALDO1 TCN1 TCN2 TF TGFB2 TGOLN2 THBD THBS1 TIE1 TINAGL1 TKT TMEM263 TMEM59 TMSB10 TMSB4X TNC TNFRSF21 TOMM22 TOP2A TOR1AIP2 TPD52 TPD52L1 TPI1 TPM1 TPM4 TPP1 TTR TXN TXNDC12 TXNDC5 UBA1 UFM1 UGP2 USO1 VAT1 VCL VLDLR VWA1 WARS1 WFDC2 XDH YBX1 YKT6 YWHAB YWHAE YWHAG YWHAH YWHAZ ZNF518A
Column: mmc1.xlsx-GXB-Gene_Name

Genes (548): A1BG A2M ABCG2 ABO ACACA ACO1 ACSL1 ACTA1 ACTB ACTG1 ACTN1 ADAM10 ADAM9 ADGRG1 ADGRL2 AGR2 AGRN AGT AHNAK AHSG AKAP4 ALB ALDOA ALDOC ALPL AMBP AMY2A ANXA2 ANXA5 ANXA7 APLP2 APOA1 APOA4 APOB APOC3 APOD APOE APOH APP APPL1 ARF3 ARHGAP5 ARHGDIA ARL15 ART3 ATIC ATP13A4 ATP6AP1 ATP6AP2 ATRN AZGP1 B2M B4GALNT3 B4GALT1 BCAS1 BCL2L15 BGN BHMT BMP2K BMS1 BPNT2 BROX BSG BTBD8 BTN1A1 C1GALT1C1 C1R C1RL C1S C2 C3 C4A C4BPA C5 C6 C7 C8A C8B C8G C9 CAB39 CALR CALU CANT1 CAP1 CCAR2 CD109 CD14 CD151 CD320 CD36 CD44 CD46 CD59 CD5L CD63 CD81 CD82 CD9 CDC14A CDC42 CEP170B CFB CFD CFH CFI CFL1 CHI3L1 CHID1 CIB1 CIDEA CLEC3B CLIC4 CLMN CLN5 CLSTN1 CLU CMPK1 CNDP2 CNTFR COG2 COL14A1 COL18A1 COL3A1 COL5A1 COLEC12 CP CPB2 CPQ CREB3L1 CREG1 CRISP3 CRISPLD2 CRP CRTAC1 CSN1S1 CSN2 CSNK1G3 CST3 CST6 CSTB CTSA CTSB CTSL CTSS CTSV CTSZ CUTA CXCL3 CYB5R3 DAG1 DBI DCHS1 DDR1 DHRS1 DHX37 DNAH6 DNAJB11 DNAJB9 DNAJC12 DNAJC3 DNASE1L1 DNASE2 DPP10 DPP7 DPYSL3 DSC2 ECHDC1 ECT2 EEF1A1 EEF2 EFCAB14 EFNA1 EIF5A2 ENG ENO1 ENPP3 EPHA7 EPHB3 ERAP1 ERLEC1 ERP44 EXOC1 EXOC3 EXOC6 EXT1 EZR F10 F11R F2 F5 F9 FABP3 FAM20A FAM20C FAM3C FASN FCAMR FCGBP FCGR2B FETUB FGA FGB FGFBP1 FGG FGR FKBP1A FOLR1 FST FURIN FXYD6 FZD7 GAA GALE GALM GALNT1 GANAB GAPDH GASK1A GBA1 GDI1 GDI2 GFRA2 GGT1 GGT5 GIPC2 GLA GLG1 GM2A GNAI1 GNAI3 GNAQ GNAS GNB1 GNB2 GNG12 GNPTG GOLIM4 GOLM1 GOT1 GP2 GPAM GPAT4 GPD1 GPI GPM6B GPRC5B GPRC5C GRN GSN GSTM2 GSTM3 H2AC20 HBB HEBP1 HHIPL2 HP HPN HPSE HPX HRG HSD17B7 HSP90AA1 HSP90AB1 HSP90B1 HSPA13 HSPA1B HSPA5 HSPA8 HTRA1 HYOU1 ICAM1 IDH1 IDS IGF2R IGFBP3 IGFBP4 IGFBP7 IGL IGSF5 IL18BP IQGAP1 IST1 ITFG1 ITIH1 ITIH2 ITIH4 JCHAIN KNG1 KRT1 KRT10 KRT14 KRT2 KRT23 KRT5 KRT79 LAMA4 LAMB1 LAMC1 LAMP2 LBP LCN2 LCP1 LDHB LGALS3BP LGMN LGR5 LIN7C LPL LPO LRG1 LRP8 LRRC8C LSS LYPD3 MAN1A1 MAN2A1 MAN2A2 MARCKS MARCKSL1 MARS1 MASP1 MASP2 MBL2 MCFD2 MDH1 MESD MFGE8 MIA3 MINPP1 MROH1 MSN MSTN MUC1 MUC15 MUC16 MUC20 MYO10 MYO1C NAGA NAPA NCAPD2 NDRG1 NDRG2 NECTIN2 NEK8 NELL2 NEO1 NHERF1 NME2 NOL8 NPC2 NPEPPS NR5A1 NRP2 NT5E NUCB1 NUCB2 NUMA1 OLFML3 OS9 OSMR P4HA1 P4HB PAEP PALS1 PARP10 PATJ PCDHGA2 PCDHGA3 PCDHGA8 PDIA3 PDIA4 PDXK PDZRN4 PEBP1 PFKL PGAM1 PGK1 PGLYRP2 PGM1 PGM2 PHF20L1 PI16 PIGR PKHD1 PLBD2 PLG PLIN2 PLIN3 PLOD1 PODXL POFUT4 PPIA PPIB PPP1CA PPT1 PRDM15 PRDX2 PRDX4 PRDX6 PRKCSH PRKG2 PRL PROC PRSS23 PRSS8 PRXL2B PSAP PSAT1 PTGDS PTHLH PTP4A2 QSOX1 RAB10 RAB11B RAB11FIP5 RAB18 RAB1A RAB1B RAB25 RAB2A RAB35 RAB5B RAB7A RAB8A RAC1 RAP1B RBP4 RDX RET RHOA RHOF RNASE1 RNASE4 RNASET2 RNF31 RPGRIP1 RPLP2 RRAD RRAS S100A11 S100B SAR1A SBSPON SCAMP2 SCGB2A2 SCN2A SCN4A SDC2 SDC4 SDCBP SDF4 SEL1L SELENBP1 SELENOF SELENOM SEMA4A SEMA4D SEMA7A SERPINA1 SERPINA10 SERPINA5 SERPINA7 SERPINB2 SERPINC1 SERPIND1 SERPINF1 SERPINF2 SERPING1 SHBG SHISA5 SIAE SIL1 SIRPA SLC11A2 SLC16A1 SLC28A3 SLC29A1 SLC34A2 SLC38A10 SLC3A2 SLC5A1 SLC7A4 SNAP23 SND1 SOD1 SORT1 SPINT1 SPP1 ST14 STX3 STXBP2 SULF2 SULT6B1 SYT4 TALDO1 TF TFF3 TGFB2 TGFBR3 TGOLN2 THBS1 TIMP1 TKT TLR2 TMC5 TMEM263 TMSB10 TMSB4X TNFRSF21 TNFRSF6B TNXB TOMM22 TPD52L1 TPI1 TPM1 TPM4 TPP1 TSG101 TSPAN14 TSPAN9 TTR TTYH3 TXN TXNDC12 TXNDC17 TXNDC5 UBE2N UGGT1 UGP2 VAMP8 VAT1 VNN1 VPS26A VPS4B VTN WARS1 WDR47 WFDC2 WHRN XDH XRN1 YKT6 YWHAB YWHAE YWHAG YWHAZ
Column: mmc1.xlsx-HST-Gene_Name

Genes (734): A1BG A2M ABCG2 ABRACL ACADVL ACSL1 ACTB ACTC1 ACTG1 ACTN1 ACTN4 ACTR1A ACTR2 ADAMTS1 ADAMTSL4 ADGRE5 ADGRG1 ADGRG6 AEBP1 AFM AGRN AGT AHCY AHSG AIF1L AKAP9 AKR1B1 AKR7A2 ALAD ALB ALDH16A1 ALDH1L1 ALDH9A1 ALDOA ALPK2 ALYREF AMBP ANGPTL4 ANPEP ANXA2 AOC3 AP1B1 AP2A2 APEX1 APOA1 APOA2 APOA4 APOB APOC3 APOE APOH APP APRT ARHGAP25 ARHGDIA ARHGEF17 ARPC1B ARPC5 ASAH1 ASL ASPH ATP1A2 ATP2B2 ATP5F1A ATP5F1B ATP6AP1 ATP6AP2 ATP6V1A ATP6V1G1 ATRN AUTS2 AZGP1 B2M B3GAT3 B3GNT7 B4GALT1 B4GALT3 B4GALT4 B4GALT5 B4GAT1 BASP1 BCAM BCHE BLVRB BPIFA2 BSN BTD BTN1A1 C1GALT1C1 C1QB C1QC C1R C1RL C1S C2 C4BPA C5 C6 C7 C8A C8B C9 CALM1 CALR CAND1 CAP1 CAPN1 CAPZA2 CAPZB CAST CAT CBLIF CCL28 CCN1 CCN2 CCT2 CCT3 CCT8 CD109 CD14 CD36 CD44 CD55 CD5L CD81 CD9 CDH1 CDH7 CFB CFD CFH CFI CFL1 CFP CHI3L1 CHID1 CHL1 CHRDL2 CKB CLCA2 CLEC3B CLIC1 CLIC4 CLSTN1 CLTC CLU CMYA5 CNDP1 CNP CNTROB COL12A1 COL15A1 COL18A1 COL4A3 COL6A3 COL9A2 COPA CP CPB2 CPN2 CPXM1 CPXM2 CREG1 CRISP2 CRKL CSF1 CSN1S1 CSN2 CSN3 CSRP1 CST3 CST6 CSTA CTNNA2 CTSA CTSB CTSD CTSO CTSS CTSV CTSZ CUTA CXCL2 CYFIP2 CYRIB DAG1 DBI DCHS1 DCXR DDAH1 DDB1 DDR1 DDT DDX39B DEFB1 DEFB4B DIAPH1 DISC1 DNAJC3 DNASE1L1 DNASE2 DNPEP DPM3 DPP7 DPP9 DPYSL2 DSC2 DSC3 DYNLL1 E2F3 EBF4 ECM1 ECM2 EEF1A1 EEF2 EFEMP1 EFEMP2 EFNA1 EGFR EIF2S3 ELANE ELMO1 ENG ENO1 ENPP3 ENPP5 ENTPD6 EP400 EPB41L2 EPHA10 EPHB4 EPHB6 ERAP1 ERP44 EVI5 EZR F10 F12 F2 F5 F7 FABP3 FABP4 FABP5 FAM161A FAM20A FAM20C FAM3C FAM3D FARSB FASN FAT2 FBLN1 FBLN7 FBP1 FCAMR FCGBP FETUB FGA FGB FGG FKBP1A FKBP4 FLNA FLNB FMOD FN1 FOLR1 FRK FSTL1 FSTL3 FUCA1 FZD2 GALE GALNS GALNT6 GALNT7 GANAB GAPDH GBA1 GBP6 GC GCNT1 GCNT3 GDI1 GDI2 GFRA3 GGT6 GLA GLB1 GLG1 GLT8D1 GM2A GNB2 GNPTG GNS GOLGA4 GOLM1 GOLM2 GOT1 GPC4 GPNMB GPRC5B GRK3 GRN GSN GSTA1 GSTO1 GYG1 H1-3 H1-5 H2AC13 H2AX H2AZ2 H2BC5 H4C7 H6PD HAPLN3 HBA2 HBB HCFC2 HCLS1 HEBP1 HEXA HIBADH HMCN1 HMGB1 HMGB2 HMOX1 HNRNPA0 HNRNPA1 HNRNPA2B1 HNRNPDL HNRNPK HNRNPU HPN HPRT1 HPX HRG HS3ST1 HSP90AA1 HSP90AB1 HSP90B1 HSPA1A HSPA5 HSPG2 HYOU1 ICAM3 IDH1 IDS IFI27 IFI30 IFIT3 IFIT5 IGF2R IGFALS IGFBP2 IGFBP3 IGFBP5 IGFBP6 IGFBP7 IGL IL18R1 IL36R INHBB IPO7 IQGAP1 ITIH1 ITIH2 ITIH3 ITIH4 JCHAIN KARS1 KCTD12 KHDRBS1 KIT KLRG2 KMT2D KNG1 KRT1 KRT15 KRT2 KRT3 KRT77 KRT8 KRT85 L1CAM LALBA LAMA2 LAMA4 LAMC1 LAMP2 LAP3 LBP LCK LCN2 LCNL1 LCP1 LDHA LDHB LGALS1 LGALS3BP LGMN LINGO4 LIPG LMNA LMNB1 LOXL4 LPL LPO LRG1 LRRC59 LSP1 LTBP2 LTBP3 LTBP4 LTF LUM LYPD3 LYPD6B LYZ MAN1A1 MAN2A1 MAN2A2 MAN2B1 MANBA MANF MANSC1 MAP2K7 MAP3K14 MARCKS MASP1 MATN2 MB MBL2 MBTPS1 MDH1 MDH2 MDK ME3 MESD MFGE8 MGAT1 MICALL2 MINPP1 MLEC MLLT6 MMP2 MMP7 MPZL1 MRC1 MSN MTHFD1 MTPN MUC1 MUC20 MUC4 MYH14 MYH9 MYL6 NACA NAGA NAGLU NAP1L1 NELL2 NEU1 NME2 NONO NOTCH3 NPC2 NPDC1 NT5E NTN4 NUCB1 NUCB2 OS9 OSBPL10 OSTF1 OTUB1 P4HB PAM PAPLN PARK7 PCDHB5 PCDHGA4 PCOLCE PDCD6IP PDE9A PDIA4 PDIA6 PDXK PEA15 PEBP1 PEBP4 PEPD PFKL PFKP PFN1 PGAM1 PGD PGK1 PGLYRP2 PGM1 PGM5 PGRMC2 PI3 PICALM PIGR PIP PITPNA PKM PLAT PLAU PLAUR PLBD1 PLBD2 PLD3 PLEC PLG PLIN2 PLIN3 PLK1 PLOD1 PLOD3 PLS1 PLTP PLXDC2 PLXNB3 PNPLA7 PODXL POFUT2 PON1 POSTN PPIA PPIB PPP1CB PPP2R1B PPT1 PRADC1 PRDX2 PRDX3 PRDX4 PRDX5 PRDX6 PRELP PRKAR1A PRKCSH PRNP PROC PROM2 PROS1 PRSS22 PRSS8 PSAP PSMA3 PSMA6 PSMB1 PSMB10 PSMB2 PSMB7 PSMB8 PSMC3 PSME1 PSME2 PTGDS PTHLH PTPRD PTPRF PXDN PYGL QSOX1 QSOX2 RAB11B RAB2A RAB35 RAB7A RAC1 RAP1A RARRES1 RBP4 RDX RELN RFX5 RGMA RHOA ROCK1 ROCK2 RPIA RPL10A RPL27 RPL4 RPL5 RPL8 RPLP0 RPLP2 RPS12 RPS14 RPS15A RPS19 RPS20 RPS27A RPS28 RRBP1 RTN4 RYR1 S100A11 S100A4 S100A9 S100G SCAP SCGN SCIN SDC2 SDC4 SDF2 SDF4 SELENBP1 SELENOF SEMA3C SEMA4B SEMA4D SEMA7A SEPTIN11 SEPTIN2 SERPINA10 SERPINA3 SERPINA6 SERPINB1 SERPINB10 SERPINC1 SERPIND1 SERPINF1 SERPINF2 SERPING1 SFN SFRP2 SFTPD SHISA5 SIL1 SIRPA SLC34A2 SLC38A10 SLC3A2 SLC6A14 SMOC1 SMPD1 SMPDL3B SNAP23 SOD2 SOD3 SORBS2 SORT1 SPOCK3 SPON1 SPON2 SPP1 SPTAN1 SPTBN1 SRGN ST13 ST3GAL1 ST6GAL1 STAT3 STC1 STIP1 STRBP SULF2 SYDE2 TAF3 TAGLN2 TALDO1 TAX1BP1 TBCA TCN1 TCN2 TEP1 TF TGFB2 TGFBI TGFBR3 THBS1 THBS4 TIGD7 TIMP1 TINAGL1 TKT TLN1 TMEM132A TMEM263 TMPRSS13 TMPRSS2 TMSB4X TNC TNFRSF6B TNFSF13 TOR1B TPI1 TPM3 TPM4 TPP1 TTC17 TTC38 TTN TTR TUBB4B TWF2 TXNDC5 UBA1 UGP2 USP47 UXS1 VAT1 VBP1 VCL VCP VIM VNN1 VPS35 VWA1 WARS1 WDR1 WFDC2 XPO1 YARS1 YBX1 YIPF3 YKT6 YWHAB YWHAE YWHAG YWHAZ ZNF236 ZNFX1 ZYX
Column: mmc1.xlsx-MGH_DZD-Gene_Name

Genes (541): A1BG ABCG2 ACO1 ACTB ACTC1 ACTG1 ACTN1 ACTN4 ACY1 ADAM10 ADAM9 ADGRG6 AEBP1 AFM AGRN AGT AHNAK AHSG AK2 AKR1A1 ALB ALDH1A1 ALK ALPL AMBP ANGPT1 ANGPTL4 ANKRD6 ANPEP APLP2 APOA2 APOA4 APOB APOD APOE APOH APP ARF3 ARFGEF3 ARHGDIA ASAH1 ASIP ATP6AP1 ATP6AP2 ATP7B ATRN AZGP1 B2M B4GALT1 BAHCC1 BASP1 BCAT2 BEST3 BGN BLVRB BPIFB1 BSG BTD BTN1A1 C1GALT1C1 C1QA C1QC C1R C1S C2 C3 C4BPA C6 C7 C8A C8B C8G C9 CAB39 CAD CALD1 CALR CALU CANT1 CAP1 CAPG CAPZA2 CBY2 CCAR2 CCDC141 CCL28 CCN1 CCN3 CD14 CD44 CD55 CD59 CD81 CD9 CDC42 CDH1 CDH2 CEP131 CFD CFI CFL1 CHI3L1 CHP1 CIB1 CLEC3B CLN5 CLSTN1 CNDP2 CNPY2 CNTFR COL14A1 COL4A1 COL7A1 CP CPB2 CPN2 CPQ CREB3L1 CREG1 CRYZ CSN1S1 CSN2 CSN3 CST3 CSTB CTSA CTSB CTSD CUTA CXCL6 DAG1 DAP DBI DDR1 DHRS1 DKKL1 DNAH10 DNAJB9 DNAJC3 DNASE2 DOP1A DPP7 DSC2 ECHDC1 EDF1 EEF1A1 EEF1G EEF2 EFEMP1 EFNA1 EIF5A ENO1 EPCAM EPHA7 EPHB3 ERAP1 ERAP2 ERI2 ERP44 ESM1 EXOC1 EXT1 EXT2 EZR F10 F12 F13B F2 F9 FABP3 FAM20A FAM20C FAM3C FASN FAT2 FBP1 FCGBP FER1L6 FETUB FGA FGB FGFBP1 FGG FKBP1A FLNA FLNB FN1 FOLR1 FOLR2 FOLR3 FURIN FXYD6 GAA GALM GALNT1 GANAB GAPDH GARS1 GBF1 GC GDI2 GFUS GLA GLG1 GLUL GMDS GMPR2 GNAI3 GNB1 GNG12 GNPTG GNS GOLM1 GP2 GPD1 GPI GPRC5B GPX3 GRN GSN H6PD HAGH HEXA HHIPL2 HMCN2 HPX HRG HSDL2 HSP90AA1 HSP90AB1 HSP90B1 HSPA13 HSPA4 HSPA5 HSPA8 HSPG2 HYCC2 HYOU1 IDH1 IFI30 IGFALS IGFBP1 IGFBP2 IGFBP7 IGFBPL1 IGSF5 IQGAP1 ITFG1 ITIH1 ITIH2 ITIH3 ITIH4 JCHAIN JMJD8 KANK3 KEL KLKB1 KNG1 KRT1 KRT10 KRT19 KRT3 KRT5 KRT7 KRT79 LALBA LAMA3 LAMA4 LAMB1 LAMC1 LAP3 LARGE1 LBP LCN2 LCP1 LDHB LDLR LGALS3BP LGMN LHX3 LIFR LIPG LMAN1 LMAN2 LPL LPO LRG1 LRP3 LRPAP1 LRRC8B LTA4H LTF LUM LYN MAN1A1 MAN2A1 MAN2A2 MAN2B1 MAP3K11 MAP7D1 MAPK4 MARCKS MASP1 MASP2 MCFD2 MDH1 MDH2 MELTF MFGE8 MIA3 MIEN1 MIF MINPP1 MKI67 MSN MUC1 MUC15 MUC20 MYH7B NAAA NAPA NCAPD2 NHERF1 NID1 NME1-NME2 NOTCH3 NPC2 NPDC1 NRP2 NUCB1 NUCB2 OGFOD3 OLFM3 OS9 P4HB PABPC1 PARK7 PARP10 PCMT1 PCOLCE PDCD6IP PDIA3 PDIA4 PDIA6 PDXK PEBP1 PELP1 PGAM1 PGD PGLYRP1 PGLYRP2 PGM2 PHF20L1 PIGR PINX1 PLBD2 PLD3 PLG PLIN2 PLIN3 PLOD1 PLOD2 PLOD3 PLTP PODXL POFUT2 POFUT4 PON1 POSTN PPIA PPM1L PPT1 PRDX1 PRDX2 PRDX4 PRDX6 PRKCSH PRL PRLR PROC PROM2 PROS1 PRSS22 PSAP PSAT1 PSME1 PSME2 PSPH PTGDS PTMA RAB11B RAB18 RAB1A RAB25 RAB2A RAB5B RAB6A RAB7A RAB8A RAP1A RBBP9 RBP1 RBP4 RELT RET RFWD3 RNASET2 RPL23A RPLP0 RPLP1 RPLP2 RPS19 RPS2 RPS21 RPS28 RPS3A RRBP1 RYR2 SAA1 SACS SAR1A SARS1 SCGB2A2 SCN5A SCPEP1 SDC2 SDCBP SDF4 SELENBP1 SELENOF SELENOM SELENOP SEMA3C SEMA4A SEMA7A SERBP1 SERINC2 SERPINA1 SERPINA10 SERPINA5 SERPINA7 SERPINB1 SERPINC1 SERPIND1 SERPINF1 SERPINF2 SERPING1 SFTPD SHANK1 SHBG SHROOM3 SIAE SIL1 SIRPA SLC34A2 SLC38A10 SLC3A2 SLC5A1 SLC6A14 SLC7A4 SMARCA5 SMPD1 SNAP23 SND1 SOD1 SOD3 SPINT1 SPP1 ST13 ST14 ST6GALNAC2 STOM SULF2 SUN1 SYNE2 TAGLN2 TALDO1 TAOK2 TARS1 TBCA TCN1 TCN2 TDRD6 TF TFF3 TGFB2 TGFBI TGFBR3 TGOLN2 THBS1 THEMIS TINAGL1 TKT TMEM132A TMEM263 TMEM71 TMTC4 TNFRSF21 TNXB TOMM22 TPD52 TPD52L1 TPI1 TPM1 TPM3 TPP1 TPT1 TRAPPC8 TRIM71 TSPAN6 TTC17 TTN TTR TXN TXNDC5 UAP1 UGGT1 UGP2 UNC79 URB2 UXS1 VAT1 VCL VCP VLDLR VNN2 VPS4B VTN WARS1 WFDC2 XDH XRN1 XYLT1 YARS1 YBX1 YBX3 YKT6 YWHAB YWHAE YWHAQ ZNF518A
Column: mmc1.xlsx-OAS-Gene_Name

Genes (246): A1BG A2M ACTB ACTG1 ADAM10 ADAM15 ADAM9 ADGRG6 AEBP1 AFM AGT AHSG ALB ALPK2 AMBP ANG ANPEP ANXA2 AOAH APLN APOA1 APOB APOD APOE APOH ATP5F1A ATP6AP1 ATP6AP2 B2M B4GALT1 BPNT2 BRICD5 BRIX1 BTD BTN1A1 C2 C3 C4A C5 C7 C8B CADPS2 CALR CCL11 CD109 CD14 CD36 CD46 CD5L CD63 CD81 CDH1 CFB CFD CFH CFL1 CHID1 CHRDL2 CLDN3 CLEC3B CLU COL18A1 COL3A1 COL4A2 CP CPB2 CPM CPN1 CREG1 CSN1S1 CSN3 CST3 CTSA CTSB CTSC CTSH CTSL CTSZ CUTA DAG1 DBI DDR1 DPM3 DPYD DSC2 ECM1 ECRG4 EEF1A1 EFNA1 EGF EGFR EPCAM ERAP1 EZR F12 F2 F9 FABP3 FBLN2 FETUB FGA FGB FGFBP1 FGG FMOD FOLR1 FSTL1 FUCA1 GANAB GAS1 GAS6 GC GGH GNAS GNB1 GNPTG GOLM1 GPRC5B GRN GSN H6PD HAPLN3 HBB HEXA HGFAC HHIPL2 HNRNPA3 HP HPX HSPA5 HSPA8 HTRA1 HYOU1 IDS IGFBP2 IGFBP6 IGFBP7 IGSF8 IL17D IST1 ITIH1 ITIH2 ITIH4 JCHAIN KLC3 KLKB1 KNG1 LALBA LAMA1 LAMC1 LBP LCN15 LCP1 LGALS3BP LGMN LGR6 LOXL2 LPL LPO LTF LUM MAN2A1 MASP2 MCFD2 MDK MELTF MINPP1 MPZL1 MSTN MTF2 MTRR MUC15 NME2 NPC2 NRP1 NUCB1 PAPLN PCDH7 PDCD6 PEBP1 PGF PGLYRP2 PLA2G7 PLBD2 PLG PLIN2 PLIN5 POFUT2 POSTN PPIA PPIB PPT1 PRDX4 PRELP PRNP PROC PROS1 PRSS22 PTPRF PTPRK PZP QSOX1 RAP1B RBP4 RETN RHOC RNASE4 RPL4 RPLP2 RPN1 RPS27A SBSN SCRG1 SDCBP SERPINA1 SERPINA5 SERPINA7 SERPINB1 SERPINC1 SERPINF1 SERPINF2 SERPING1 SIL1 SLC29A1 SLC34A2 SLC38A10 SLC3A2 SLC6A14 SMPD1 SOD1 SOD3 SPP1 SRPK1 ST14 ST6GAL1 STX3 TCN1 TF THBS1 TIMP2 TM4SF1 TMSB4X TNC TRIR TSPAN1 XDH
Column: mmc1.xlsx-YXP-Gene_Name

Paper: PMC10924129
